Source: Rummagene, which extracts columns of genes from supplementary tables. Genes are given as human symbols even where the study used another organism, and not in the table's order.

Genes (18): KAT2A KAT5 KAT2B NCOA1 KAT8 EP300 TAF1 KAT6A KAT6B NAA60 CREBBP HAT1 GTF3C4 NCOA2 ELP3 KAT7 CLOCK NCOA3
Column: 41598_2022_10114_MOESM1_ESM.docx-3-Unnamed_3
Caption: 0.0000000013, sensory changes (p = 0.0027) and visual changes (p = 0.01) (Supplementary Table **S1**)  Supplementary Information

Genes (44): KIR2DL1 CD79A CD2 STAT1 STAT3 CD3D CD68 KIR2DS4 TIGIT IL10 IL13 STAT5A HLA-DQB1 VSIG4 MS4A4A HLA-DPA1 HLA-DRA IL17A GATA3 CD86 CCR8 KIR3DL3 CD19 KIR2DL3 CD163 KIR3DL2 FOXP3 CD4 CD8B IL21 KIR2DL4 KIR3DL1 HLA-DPB1 CD3E BCL6 CCL2 IRF5 LAG3 CCR7 STAT6 CTLA4 STAT4 CD8A STAT5B
Column: 41598_2022_10114_MOESM1_ESM.docx-7-1
Caption: 0.0000000013, sensory changes (p = 0.0027) and visual changes (p = 0.01) (Supplementary Table **S1**)  Supplementary Information

Genes (59): CCL23 CXCL11 CXCL12 CCL5 CXCR2 CCL22 CXCR5 CCR4 CCL14 CXCR6 CX3CL1 CCL24 XCL2 CXCL17 CXCR1 CCR9 CXCL8 CCL20 CCL19 CCL18 CXCR4 CXCL14 CXCL6 CCL15 CCR5 CCL4 CCL26 CCL28 CCL13 CCL25 XCL1 CXCL2 CXCR3 CX3CR1 CCR3 CXCL3 XCR1 CCL27 CXCL13 CCR6 CCR2 CCL21 CCR8 CCL7 CCL11 CCR10 CCR7 CCR1 CCL2 CXCL9 CCL1 CXCL1 CCL8 CCL17 CCL3 CCL16 CXCL16 CXCL10 CXCL5
Column: 41598_2022_10114_MOESM1_ESM.docx-8-1
Caption: 0.0000000013, sensory changes (p = 0.0027) and visual changes (p = 0.01) (Supplementary Table **S1**)  Supplementary Information

Paper: PMC9018725
